Paper: PMC12623751
Gene lists read by software from the paper's tables and supplementary files (Rummagene). Names were converted to human gene symbols, whatever the organism studied; row order is not kept.

Column: 41419_2025_8160_MOESM3_ESM.xlsx-Proteins-Unnamed_2
Genes (304): BUB3, GNB4, MYL6B, CNOT3, OXSR1, PARP1, DCLRE1C, PFN1, RPL22, SLC25A11, RAN, RPL9, TPI1, RPL8, EIF4A1, H3C1, FAU, PPP1R12A, EIF5AL1, PPIA, ATAD3B, U2AF2, SFPQ, TMOD3, RPS27A, HNRNPA1L3, ASCL4, HSPE1, RPL17, CNOT7, RPS3, ILF3, RAB15, RPL24, SNRPB, RPL21, RPS24, GSN, VDAC1, RCC2, RPL7, RPL11, RPL4, TPM1, CNOT9, LCN1, GARS1, SLC25A12, LMNA, PRDX6, GOT2, MISP, FLNA, CALM1, SLC25A6, MAP4, HNRNPA3, STON2, ARF3, RPL37A, HSPA1A, RPS9, EEF1A1, HBA1, PHB1, RPL6, VDAC2, FXR1, RPS23, HMGA1, PRPF19, RPL14, LYZ, DDX17, EIF5B, NUDT21, MYL6, XPNPEP3, ANXA2, PIP, ENO1, PRDX1, RPS2, HSPA5, NOP2, UQCRC2, DBN1, SRSF2, MT-CO2, PDHA1, MYO1D, GNA12, FLG2, RPSA, FBL, LIG3, HSPD1, RPS15A, PFN2, RPL15, EIF2S3, NACA, THYN1, RUVBL1, ALB, HADHB, CAD, CFL1, CNOT2, MIF, LDHB, RALY, DDX39A, RPS10, EFHD2, GAPDH, SLC25A3, RPLP0, H2BC21, RBM39, RACK1, NUCLEOLIN, SFXN1, LASP1, HNRNPK, ACTN1, VIM, RPS4X, TUBA4B, CNOT10, TRAP1, RDX, HSPA8, EWSR1, RPS8, RPS14, CAPZA1, PCNA, GLUD1, FLNB, ATP5F1A, TGM2, DSG1, FUS, RPL23A, HNRNPM, ARPC3, YWHAE, MYBBP1A, HSPB1, RPS6, S100A9, RPL38, H1-3, PKP2, MYO1C, MYH9, PPP4R4, XRCC5, DDX3X, XRCC1, HSP90AA1, BANF1, PABPC1, ACAT1, EMD, XRCC6, MYH10, RPS3A, ILF2, HSPA9, DHX9, CNOT1, RPLP1, RPL13, PTBP2, RPLP2, RUVBL2, DBT, ATP5F1B, SYNCRIP, PLEC, DHX15, LSM4, RPS18, SLC1A5, FLII, RPL34, CAT, C1QBP, MCM5, S100A8, RPL10, CLTC, HSP90AB1, TOP1, RPL26, RPS5, RPL12, HNRNPA2B1, YWHAQ, CLIC1, HSPA4, NPM1, EEF2, RPS7, CANX, EEF1D, DDX1, MGST3, OPA1, RPL7A, RPS25, KPNA2, MOGS, CPT1A, PTBP1, H2BC18, MYL12B, CAPZB, TGM3, RPS16, NME1, TRIM21, ACTN4, HSD17B12, RPS19, TUBB2A, NONO, IMPDH2, PKM, IGF2BP2, RPL18, RPL18A, PHF20L1, H3C15, TOMM40, NAA16, MDH2, IGF2BP1, YBX1, YWHAG, TRIM28, HNRNPH1, PCBP2, CALML5, ABLIM1, ARF4, RBMX, LEMD3, RPS13, CSE1L, MYH14, SRSF6, RTN4, LGALS1, SLC2A3, RPS27L, RPL30, SRSF1, TKT, ACTB, PHGDH, HBB, CNOT12, H2AC20, RPN1, DDX5, PHB2, HNRNPCL1, RPS20, DCD, CNTNAP4, TPM4, TUBA1B, ADGRG4, RPL27A, MATR3, CASP14, TUBB, ACADVL, RECQL, CAPRIN1, LIMS1, LDHA, LAMP2, H4C1, H2AZ2, ERH, RPS11, HNRNPU, SLC2A1, SMTN, SSBP1, EIF2S2, POGLUT2, DARS1, EEF1G, SLC25A5, TFAM, EIF2AK2, CSTA, RPL27, TPM3
